Paper: PMC5982606
Gene lists read by software from the paper's tables and supplementary files (Rummagene). Names were converted to human gene symbols, whatever the organism studied; row order is not kept.

Column: v1.xml-Table_1-Unnamed_1
Genes (11): LMNB1 TNMD LMNB2 SCX DCN ACAN LMNA MKI67 COL3A1 TNC COL1A1
